Paper: PMC7677712
Gene lists read by software from the paper's tables and supplementary files (Rummagene). Names were converted to human gene symbols, whatever the organism studied; row order is not kept.

Column: mmc1.docx-2-Gene_name
Caption: Multimedia component 1
Genes (16): ACTB, FASTK, FASTKD1, FASTKD2, FASTKD3, FASTKD4, FASTKD5, MT-CO1, MT-CO3, MT-CYB, MT-ND1, MT-ND2, MT-ND3, MT-ND4, MT-ND5, MT-ND6
